Paper: PMC8566596
Gene lists read by software from the paper's tables and supplementary files (Rummagene). Names were converted to human gene symbols, whatever the organism studied; row order is not kept.

Column: 42003_2021_2769_MOESM8_ESM.xls-Sheet1-Supplementary_Data_6_Decreased_autophagy_network_gene_expression_during_Mtb-AG_infection
Caption: versus 1373 SDEG, with 822 genes commonly expressed between these two groups (Supplementary Fig. **6**)  Supplementary Data 6
Genes (17): ATG14 BRCA1 EEF2K EIF4G1 GOPC GPR37 IGF1 LAPTM4B MID2 NUPR1 PINK1 PLD1 RB1CC1 ROCK1 SLU7 SMAD4 TP63

Column: 42003_2021_2769_MOESM3_ESM.xls-Infl_Resp-Supplementary_Data_1_Increased_inflammatory_response_network_gene_expression_during_Mtb-AG_infection
Caption: higher number of genes were significantly perturbed in the Mtb-AG than Mtb-SC-infected rabbit lungs (**1**)  Supplementary Data 1
Genes (80): ACADVL ACTA2 ALKBH3 ANP32B ATP5ME BECN1 BEX3 CDH5 CHD3 CLEC4D COA3 CRYAB CYP1B1 DDX1 DYNLL2 EEF1A1 EGLN1 FOXO3 GAN GOT2 GSTM2 HSD17B3 HSPA8 ID1 INHBA KLF5 MAP1A MAPRE1 MARCO MAX METAP2 MORF4L1 MT-CO1 MT-ND6 NAP1L1 NEDD8 NME2 NOP56 NUDT3 NUPR1 PARK7 PBDC1 PFDN1 PINK1 POU2F1 PSMB6 PSMD12 PSMD4 PSMD7 PSME3 QDPR RAB5A RAPGEF3 RBL1 RHOA RNF8 RPS3A RUNX3 RYR1 S100A1 S100A8 SF3B2 SLC25A3 SMAD2 SNAPIN SNW1 SOD1 SOX4 SP1 TAF3 TPM1 TPM2 TRDN TRIM35 TSPYL2 TUBA1A UBE3A WNT7A ZEB2 ZNHIT6

Column: 42003_2021_2769_MOESM4_ESM.xls-Sheet0-Supplementary_Data_2_Increased_organismal_death_network_gene_expression_during_Mtb-AG_infection
Caption: Supplementary Data 2
Genes (80): ADAMTS1 ADM AFF1 AGA AIFM1 BBS7 BICC1 BLNK BRCA1 BUB1 CD200 CD44 CDC7 CDC73 CLCN3 CLDN1 COL10A1 COL12A1 COL4A3 CREB1 CXXC1 DNAJC21 DSC3 EGLN1 ENAH EZH2 FIG4 FLRT3 FSTL1 GATA3 GBA1 GJC1 HSD17B12 HSPA4L IGF1 ITGB8 JCHAIN KDM5A LAPTM4B LIG3 LMOD2 LRP8 M6PR MAML3 MED1 MIB1 MORF4L2 NCOA2 NDEL1 NEXN NFE2L3 NOA1 NR2C2 PELI1 PSMC2 RB1CC1 REV1 S100A8 SATB1 SGPL1 SHISA2 SMAD4 SOS1 SOX4 SPRED2 SULF1 SYNE1 TAF10 TANK TCF21 TDG TFB1M TOP2B TP63 TRAF3IP2 UBE2B XBP1 ZEB1 ZFP36L2 ZFP57

Column: 42003_2021_Article_2769.nxml--Gene
Caption: genes in the lungs of Mtb-AG or Mtb-SC infected rabbits. As shown in Table **3**  Expression level of host inflammatory response genes in rabbit lungs infected with Mtb-AG or Mtb-SCSC infectionS100A8S100A9S10012CRPIL17AIL23ARG1IL10KLRGTBX21
Genes (7): ARG1 CRP IL10 IL17A S100A8 S100A9 TBX21

Column: 42003_2021_2769_MOESM6_ESM.xls-Sheet4-Supplementary_Data_4_Increased_necrosis_network_gene_expression_during_Mtb-AG_infection
Caption: Supplementary Data 4
Genes (72): ADAMTS1 ADCY10 ADM ALKBH3 ATG14 BLNK BRCA1 CA3 CD200 CD44 CDC7 CDC73 CLU CREB1 EEF2K EGLN1 EZH2 FER FKBPL FSTL1 GBA1 GDA GNB2 GPR37 IGF1 IQUB ITCH KLRK1 LANCL1 LAPTM4B LAT MAP3K2 MARVELD3 MBD4 MED1 MIB1 MT-ND4 MT3 NCEH1 NCOA2 NDEL1 NEK1 NOA1 NR2C2 NUP107 NUP155 PDGFD PHIP PIGR PLD1 PSIP1 RAB32 RASSF6 RB1CC1 S100A8 S100A9 SENP2 SERPINB10 SGPL1 SLU7 SMAD4 SOX4 SULF1 SYNE1 TBX21 TFB1M TOP2B TP63 TRAF3IP2 WDR48 WEE1 ZEB1

Column: 42003_2021_2769_MOESM5_ESM.xls-Sheet1-Supplementary_Data_3_Decreased_cell_survival_network_gene_expression_during_Mtb-AG_infection
Caption: Supplementary Data 3
Genes (55): ADAMTS1 ADCY10 AGA AIFM1 ALKBH3 APPL1 BAMBI BLNK BRCA1 CADM1 CD200 CD44 CDC7 CLU COL4A3 CREB1 EEF2K EGLN1 EIF4G1 EZH2 FER GALK2 GPR37 IGF1 ITCH JMJD1C LAPTM4B LAT LIG3 MED1 NR2C2 NUPR1 PINK1 PPM1A PROM1 PSIP1 RB1CC1 REV1 RFC1 RPGRIP1 S100A8 S100A9 SGPL1 SMAD4 SOX4 SULF1 TANK TBX21 TEC TOP2B TP63 TRAF3IP2 WEE1 XBP1 ZEB1

Column: 42003_2021_2769_MOESM7_ESM.xls-Sheet1-Supplementary_Data_5_Increased_apoptosis_network_gene_expression_during_Mtb-AG_infection
Caption: Supplementary Data 5
Genes (9): BRCA1 CADM1 CLU CREB1 GPR37 IGF1 JMJD1C NCOA2 UBE2B
